Paper: PMC9854525
Gene lists read by software from the paper's tables and supplementary files (Rummagene). Names were converted to human gene symbols, whatever the organism studied; row order is not kept.

Column: antioxidants-12-00014.nxml--Gene
Caption: ΔΔCt method was used to comparatively assess gene expression. Primer sequences are listed in **Table A1**  rt-PCR primer sequencesUCP1PGC1aPRDM16EBF2PPARGPPIAPDSS2Cre
Genes (6): PPIA, PRDM16, PPARG, EBF2, PDSS2, UCP1
